Paper: PMC8153179
Source: Rummagene, which extracts columns of genes from supplementary tables. Genes are given as human symbols even where the study used another organism, and not in the table's order.

Column: v1.xml-Table_1-Human_Gene
Genes (17): ESCO2, FGFR1, GLI3, GRHL3, JAG1, KCNJ2, KDM6A, KMT2D, MEGF8, NIPBL, NOTCH2, OFD1, POLR1A, RAB23, TP63, WNT5A, ZSWIM6
